Paper: PMC12377509 (part 2 of 2)
Source: Rummagene, which extracts columns of genes from supplementary tables. Genes are given as human symbols even where the study used another organism, and not in the table's order.

Column: media-1.csv--gene
Genes (2162): AAMP, AASS, ABCF1, ABI2, ABRACL, ACAA2, ACLY, ACOT13, ACSL3, ACTB, ACTG1, ACTN1, ACTN4, ACTR2, ACVR2B, ADAR, ADD1, ADD3, ADGRL2, ADH5, ADISSP, ADM, ADRM1, ADSL, ADSS2, AFDN, AFG3L2, AGO1, AGO2, AGPAT1, AGPAT5, AGTRAP, AHCY, AHCYL1, AHDC1, AHSA1, AIDA, AIF1L, AIG1, AIMP2, AK4, AKAP12, AKAP13, AKAP9, AKIRIN1, AKR1A1, ALCAM, ALDH3A2, ALDH7A1, ALDH9A1, ALG3, ALG8, ALKBH7, ALPL, AMD1, ANKRD11, ANKRD12, ANO10, ANP32B, ANXA1, ANXA2, ANXA5, ANXA7, AP1M2, AP1S1, AP1S2, AP2A2, AP2B1, AP2M1, AP2S1, AP3D1, AP3S1, APEH, APEX1, APH1A, APLP2, APOC1, APOE, APP, APRT, ARF3, ARF5, ARF6, ARFGEF1, ARG2, ARGLU1, ARHGAP29, ARHGDIA, ARID1A, ARID1B, ARID3A, ARID3B, ARL2, ARL4A, ARL4C, ARL6IP1, ARL6IP5, ARLN, ARMC10, ARMCX2, ARMCX3, ARMCX6, ARPC1B, ARPC2, ARPC5, ASAH1, ASCC3, ASF1A, ASPH, ASPM, ASRGL1, ASXL1, ATAD5, ATF7IP, ATG101, ATG12, ATG3, ATG5, ATIC, ATOX1, ATP1A1, ATP1A2, ATP1B1, ATP1B3, ATP2A2, ATP2B1, ATP5F1E, ATP5MC1, ATP5MC2, ATP5ME, ATP5MF, ATP5MK, ATP5PD, ATP6AP2, ATP6V0B, ATP6V0C, ATP6V0D1, ATP6V0E1, ATP6V1E1, ATRAID, ATRX, ATXN7L3B, AURKA, AURKAIP1, AUTS2, AVEN, AZIN1, B2M, B3GAT3, B3GNT2, B4GALT5, BAALC, BABAM1, BACC1, BAD, BASP1, BAX, BAZ2B, BBX, BCAP29, BCAP31, BCAT1, BCCIP, BCL11A, BCL2L12, BCL7A, BCL7C, BEX1, BEX2, BFAR, BGN, BID, BIRC5, BLVRB, BMP4, BMP7, BMS1, BNIP3L, BOC, BOD1L1, BOLA2, BOLA3, BOP1, BPTF, BRCA1, BRD3, BRIX1, BRMS1, BSG, BST2, BTBD7, BTF3L4, BTG1, BTG3, BUB1, BZW1, BZW2, C11orf58, C12orf43, C14orf119, C18orf32, C1GALT1, C1QBP, C1orf21, C1orf52, C22orf39, C6orf62, C8orf33, C9orf78, CA11, CA14, CAAP1, CACHD1, CACUL1, CACYBP, CADM1, CALD1, CALM1, CALR, CALU, CAMK2N1, CAMLG, CANX, CAP1, CAPNS1, CAPZB, CARHSP1, CASP3, CAST, CBL, CBX3, CBY1, CCAR1, CCDC124, CCDC127, CCDC14, CCDC160, CCDC167, CCDC25, CCDC47, CCDC59, CCDC6, CCDC85B, CCDC88A, CCN2, CCNB1, CCNC, CCND1, CCND2, CCNE1, CCNG2, CCNI, CCNY, CCS, CCT3, CCT5, CCT6A, CCT7, CCZ1, CD151, CD164, CD24, CD2AP, CD2BP2, CD320, CD46, CD59, CD63, CD81, CD9, CD99, CDC123, CDC20, CDC26, CDC37, CDC42, CDC42EP5, CDC42SE1, CDCA7, CDCA7L, CDCA8, CDH1, CDH11, CDH2, CDH6, CDK1, CDK12, CDK2AP2, CDK5RAP2, CDK6, CDV3, CDYL, CEBPZ, CECR2, CELF1, CEMIP2, CENPA, CENPE, CENPF, CENPK, CENPS, CENPV, CEP350, CEP78, CERT1, CETN3, CFAP298, CFDP1, CFL1, CHCHD10, CHCHD2, CHCHD3, CHD2, CHD7, CHD9, CHLSN, CHML, CHMP1B, CHMP2A, CHMP2B, CHMP4A, CHMP4B, CIB2, CIRBP, CITED2, CKAP2, CKAP4, CKB, CLDN10, CLDN3, CLDN4, CLDN6, CLDN7, CLIC1, CLIC4, CLPP, CLSTN1, CLTB, CLTC, CLU, CMAS, CMSS1, CMTM3, CMTM6, CMTM7, CNDP2, CNIH1, CNIH2, CNIH4, CNN2, CNOT1, CNTFR, CNTNAP2, COA4, COL18A1, COL1A2, COL2A1, COL4A1, COL4A2, COLEC12, COMMD10, COMMD5, COMMD6, COMMD7, COPA, COPE, COPS2, COPS9, CORO1B, COTL1, COX17, COX7A2, COX7A2L, CPE, CPNE3, CPVL, CRABP1, CRABP2, CREB1, CRIPTO, CRLS1, CRMP1, CRTAP, CSE1L, CSNK1D, CSNK1E, CSNK2A2, CSNK2B, CSRP2, CST3, CSTB, CTBP2, CTDNEP1, CTDSPL, CTNNA1, CTNNB1, CTNNBIP1, CTNNBL1, CTNND1, CTSC, CTSD, CTSV, CTTN, CTTNBP2, CTXN1, CUL3, CUL4A, CUX1, CWC15, CXADR, CXCL14, CXXC5, CYB5A, CYB5R3, CYBA, CYCS, CYP2S1, DAAM1, DACH1, DAG1, DAP, DAXX, DAZAP1, DBF4, DBI, DBN1, DBNL, DCAF13, DCBLD2, DCP2, DCPH1, DCTN3, DCTPP1, DCUN1D5, DDA1, DDAH2, DDIT4, DDOST, DDRGK1, DDT, DDX1, DDX10, DDX18, DDX21, DDX24, DDX27, DDX39A, DDX3Y, DDX46, DDX54, DDX6, DEF8, DENND10, DENR, DERA, DERL2, DESI1, DESI2, DFFA, DHCR24, DHRS7, DHX33, DHX40, DHX9, DIAPH1, DICER1, DKC1, DLGAP4, DLGAP5, DLK1, DLX5, DMAC1, DMKN, DMRTA1, DNAJA1, DNAJA2, DNAJB11, DNAJC1, DNAJC10, DNAJC2, DNAJC3, DNMT1, DNMT3A, DNMT3B, DNPH1, DPM1, DPM3, DPPA4, DPYSL2, DPYSL3, DRAXIN, DRG1, DSC2, DSCC1, DSG2, DSP, DST, DSTN, DTYMK, DUSP23, DUSP6, DYNC1H1, DYNC1I2, DYNC2I1, DYNLL2, DYNLT2B, EBNA1BP2, EBP, EBPL, ECH1, ECI2, EEA1, EEF2, EFNA5, EFNB2, EFTUD2, EGLN2, EI24, EID1, EIF1AX, EIF1B, EIF2AK1, EIF2AK4, EIF2B3, EIF2B4, EIF2S1, EIF2S2, EIF2S3, EIF3A, EIF3B, EIF3D, EIF3G, EIF3I, EIF3J, EIF3K, EIF4A1, EIF4A2, EIF4B, EIF4E2, EIF4EBP1, EIF4G3, EIF4H, EIF5A, EIF5B, EIF6, ELK3, ELOA, ELOC, ELOF1, ELP2, EMC10, EMC7, EMC8, EMC9, EMD, EMG1, EML4, EMP2, EMX2, ENC1, ENO1, ENOPH1, ENSA, EP300, EPB41L2, EPCAM, EPHA4, EPHA7, EPN1, EPN2, EPRS1, ERBB2, ERG28, ERGIC2, ERGIC3, ERI3, ERICH1, ERLEC1, ERP29, ESD, ESF1, ESRP1, ETF1, ETFA, ETS2, ETV4, EVA1B, EXOC5, EXOSC1, EXOSC3, EXOSC4, EXOSC5, EXOSC6, EZR, F11R, FAAP20, FABP5, FABP7, FADS1, FAF2, FAM107B, FAM120AOS, FAM162A, FAM174C, FAM216A, FAM234A, FAM32A, FANCI, FARP1, FARSA, FARSB, FASTKD4, FAT1, FBL, FBLN1, FBN2, FCF1, FDFT1, FDX1, FERMT2, FEZ1, FEZ2, FGF2, FGFBP3, FGFR1, FHL3, FIBP, FIGN, FJX1, FKBP1A, FKBP1B, FKBP4, FKBP8, FLAD1, FLNA, FMC1, FMR1, FN1, FNBP1L, FOXH1, FOXN3, FOXP1, FRA10AC1, FRAT2, FREM2, FRG1, FRMD4A, FRZB, FSAF1, FSCN1, FST, FSTL1, FTH1, FTL, FTSJ3, FUNDC2, FXYD5, FXYD6, FZD2, FZD3, FZD7, G3BP1, G3BP2, G6PC3, GABARAP, GABARAPL2, GABRB3, GADD45A, GADD45GIP1, GAL, GALNT1, GALNT7, GAMT, GANAB, GAP43, GAPDH, GAR1, GATAD1, GDE1, GDI2, GET3, GFER, GFUS, GGH, GID8, GIGYF2, GJA1, GJC1, GLG1, GLI3, GLRX2, GLUL, GMFB, GMNN, GMPR2, GNAI2, GNAS, GNB2, GNG10, GNG11, GNG4, GNL3, GNL3L, GNPDA1, GNPNAT1, GOLGA2, GOLGA4, GOLGB1, GOLIM4, GOLM1, GOLPH3, GOPC, GORASP2, GOT2, GPAA1, GPANK1, GPATCH4, GPBP1, GPC3, GPC4, GPI, GPM6B, GPX8, GRB2, GRN, GRPEL1, GRSF1, GRWD1, GSN, GSPT1, GSPT2, GSTK1, GSTO1, GSTP1, GSTZ1, GTF2F1, GTF2I, GTF3A, GTF3C6, GTPBP4, GTSE1, GUK1, GULP1, GYPC, H1-10, H1-3, H1-4, H2AJ, HACD3, HADH, HAPLN1, HAUS4, HAX1, HCCS, HCFC1R1, HDAC1, HDDC2, HDGF, HDGFL2, HDHD5, HDLBP, HEATR1, HEBP2, HECTD1, HES1, HES4, HES5, HIGD2A, HIKESHI, HIP1, HJURP, HLA-A, HLA-C, HLTF, HM13, HMGA1, HMGA2, HMGCR, HMGCS1, HMGN1, HMGN5, HMOX2, HNRNPA2B1, HNRNPAB, HNRNPF, HNRNPH1, HNRNPM, HOMER1, HOMER3, HOOK2, HP1BP3, HPRT1, HRAS, HSD17B4, HSP90AA1, HSP90B1, HSPA4, HSPA5, HSPA8, HSPA9, HSPB1, HSPD1, HSPE1, HTATSF1, HUWE1, HYAL2, HYOU1, IARS1, IARS2, ICE1, ICMT, ID1, ID2, ID3, ID4, IDH1, IDH3B, IER2, IER3, IER5L, IFITM2, IFITM3, IFRD2, IFT20, IFT22, IFT57, IGDCC3, IGF2BP1, IGF2BP3, IGF2R, IGFBP2, IGFBP4, IGFBP5, IGFBPL1, IKBIP, ILK, IMMP1L, IMP3, IMP4, IMPA1, IMPA2, INKA1, INO80C, INO80E, INPP5F, IP6K2, IPO5, IQGAP1, IQGAP2, IRF3, IRX2, IRX3, ISCA1, ISOC2, IST1, ISYNA1, ITGA6, ITGAE, ITGB1, ITGB1BP1, ITGB3BP, ITM2B, ITM2C, ITPA, ITSN1, IVD, JADE1, JARID2, JMJD1C, JTB, JUND, JUP, KARS1, KAT7, KATNBL1, KCMF1, KCNQ2, KDELR1, KDELR2, KDM3B, KDM5B, KHDRBS3, KIAA1217, KIF11, KIF15, KIF1B, KIF20B, KIF21A, KIF4A, KIF5B, KIF5C, KLHDC3, KLHL23, KLHL7, KMT2A, KMT2E, KPNA6, KRAS, KRT10, KRT18, KRT19, KRT8, KRTCAP2, KTN1, KXD1, L1TD1, LAGE3, LAMP1, LAMTOR1, LAMTOR2, LAP3, LAPTM4A, LAPTM4B, LARP1, LARP7, LAS1L, LBR, LCMT1, LDHA, LEO1, LEPROT, LIG1, LIMA1, LIMS1, LIN28A, LIN28B, LITAF, LIX1, LLPH, LMAN1, LMAN2, LMNA, LMO4, LRPAP1, LRRC59, LRRFIP1, LRRFIP2, LRRN1, LSG1, LSM1, LSM10, LSM12, LSR, LTAP1, LUM, LUZP1, LY6E, LYAR, LYN, LYPLA1, LYPLA2, LYRM2, LZIC, M6PR, MACF1, MACROH2A1, MAD2L2, MAEA, MAGED1, MAGED2, MAGI1, MAGOHB, MAK16, MAL2, MALSU1, MAN2A1, MAP1B, MAP2, MAP2K2, MAP7D3, MAPK6, MARCHF6, MARCKS, MARCKSL1, MBD2, MCL1, MCM10, MCM3, MCM5, MCM6, MCM7, MCTS1, MDFI, MDH1, MDH2, MDK, MDM4, MDN1, ME2, MEA1, MECOM, MED13L, MED21, MED4, MEF2C, MEIS2, MESD, MEST, METAP1, METAP2, METRN, METRNL, METTL2A, METTL9, MEX3A, MFAP2, MFGE8, MFHAS1, MGME1, MGST1, MGST3, MIA, MIA3, MICOS10, MICOS13, MID1IP1, MIDN, MIEN1, MIF, MIS18BP1, MKI67, MKNK2, MKRN1, MLEC, MLF2, MLLT11, MMADHC, MMD, MMP24OS, MNAT1, MND1, MPC2, MPDU1, MPG, MPHOSPH6, MPST, MPZL1, MRPL1, MRPL10, MRPL11, MRPL12, MRPL15, MRPL16, MRPL17, MRPL18, MRPL20, MRPL21, MRPL28, MRPL3, MRPL32, MRPL34, MRPL37, MRPL4, MRPL40, MRPL41, MRPL42, MRPL44, MRPL45, MRPL50, MRPL52, MRPL54, MRPL55, MRPS12, MRPS15, MRPS16, MRPS17, MRPS18A, MRPS21, MRPS30, MRPS34, MRPS6, MRPS7, MRTO4, MSH2, MSI2, MSMO1, MSN, MSRB2, MSX1, MT-ATP6, MT-ATP8, MT-CO1, MT-ND1, MT-ND3, MT-ND4, MT-ND4L, MT-ND5, MT-ND6, MT1X, MT2A, MTA3, MTCH1, MTDH, MTF2, MTFP1, MTHFD1, MTHFD1L, MTHFD2, MTHFS, MTIF2, MTLN, MTX1, MUSTN1, MVB12A, MXD4, MYBL2, MYCBP, MYCN, MYDGF, MYEF2, MYH10, MYH9, MYL12A, MYL12B, MYL6, MYL9, MYO10, MYO6, MZT2A, MZT2B, N4BP2, N4BP2L2, NAA10, NAA35, NAA38, NAA50, NACC1, NAGK, NAMPT, NANOG, NANS, NARF, NARS1, NAT14, NAV1, NAV2, NAXE, NCAPG, NCBP2, NCBP3, NCKAP1, NDFIP1, NDUFA10, NDUFA11, NDUFA12, NDUFA9, NDUFAF2, NDUFAF3, NDUFAF4, NDUFAF8, NDUFB10, NDUFB2, NDUFB3, NDUFB5, NDUFB6, NDUFB8, NDUFB9, NDUFS5, NDUFS7, NDUFV2, NDUFV3, NECTIN2, NECTIN3, NEFM, NELFE, NENF, NES, NETO2, NFATC2IP, NFE2L1, NFE2L2, NFYB, NHERF1, NHP2, NICOL1, NIFK, NIP7, NIPA2, NIPBL, NIPSNAP1, NKTR, NLN, NME1, NME2, NME3, NME4, NMRK2, NMT1, NNAT, NOB1, NOC2L, NOC3L, NOL11, NOL12, NOL7, NOLC1, NOP10, NOP16, NOP56, NOP58, NOVA1, NPC2, NPEPPS, NPM1, NPM3, NQO1, NQO2, NR2F1, NR2F2, NR2F6, NR6A1, NRBF2, NRBP1, NRDC, NREP, NRIP1, NRP2, NSA2, NSD1, NSD2, NSRP1, NSUN5, NT5DC1, NT5DC2, NTHL1, NTMT1, NTS, NUB1, NUBP1, NUCB1, NUCB2, NUCLEOLIN, NUDC, NUDT14, NUDT16L1, NUDT21, NUFIP2, NUMA1, NUP37, NUP54, NUP85, NUTF2, NXN, NXT1, OAT, OAZ1, OAZ2, OCIAD1, OCIAD2, ODC1, ODF2L, OGA, OLFM2, OLFML3, ORMDL1, ORMDL2, OS9, OSBPL11, OSBPL9, OST4, OSTC, OTX2, OXA1L, P4HA1, P4HB, PA2G4, PAAF1, PABPC4, PAFAH1B2, PAFAH1B3, PAGR1, PAICS, PAK1, PAK1IP1, PALLD, PALM2AKAP2, PAM16, PAPSS1, PARK7, PARL, PARP1, PAWR, PAX3, PAX6, PAXX, PBK, PBX1, PCBD1, PCBP4, PCDH7, PCM1, PCMT1, PCNA, PDAP1, PDCD11, PDCD2, PDCD4, PDCD5, PDGFA, PDHA1, PDHB, PDIA3, PDIA4, PDIA6, PDLIM1, PDLIM7, PDPN, PDXDC1, PDXK, PEG10, PELP1, PEPD, PERP, PES1, PET100, PFDN1, PFDN2, PFKL, PFN1, PFN2, PGAM1, PGAP2, PGK1, PGRMC1, PHACTR2, PHACTR4, PHAX, PHB1, PHB2, PHC1, PHF3, PHGDH, PHIP, PHLDA1, PIAS1, PIGF, PIH1D1, PIK3C2A, PIK3R1, PIMREG, PINX1, PITHD1, PITPNA, PITPNB, PKDCC, PKIB, PKIG, PKM, PKN2, PLA2G12A, PLAAT3, PLAGL1, PLD3, PLEKHA5, PLEKHB2, PLEKHO1, PLIN2, PLIN3, PLK1, PLK2, PLPP5, PLPPR3, PLS3, PLTP, PMAIP1, PMF1, PNISR, PNO1, PNP, PNRC1, PODXL, POGZ, POLE3, POLE4, POLR1D, POLR1F, POLR1G, POLR2C, POLR2D, POLR2F, POLR2H, POLR2J3, POLR2L, POLR3G, POLR3K, POMP, PON2, POP7, POR, POU2F1, POU3F2, POU5F1, PPAT, PPDPF, PPIB, PPIH, PPM1B, PPME1, PPP1CC, PPP1R12A, PPP1R14B, PPP1R1A, PPP1R35, PPP2R2B, PPP2R5E, PPP3CA, PPT1, PRDX1, PRDX2, PRDX3, PRDX4, PRELID1, PREPL, PRIM1, PRKAR2A, PRKAR2B, PRKCI, PRKCSH, PRKDC, PRMT2, PRMT5, PRPF19, PRPS1, PRR11, PRR13, PRR14L, PRRC2B, PRRX2, PRSS23, PRSS8, PRTG, PRXL2A, PSAP, PSENEN, PSIP1, PSMA2, PSMA3, PSMA5, PSMA7, PSMB1, PSMB10, PSMB4, PSMB5, PSMC1, PSMC3, PSMC3IP, PSMC4, PSMD11, PSMD14, PSMD2, PSMD3, PSMD9, PSME1, PSME3, PSMG1, PSMG4, PTBP1, PTBP3, PTGES2, PTGR1, PTK7, PTN, PTP4A2, PTPN1, PTPN11, PTPN12, PTPN13, PTPN2, PTPRA, PTPRF, PTPRZ1, PTRH2, PTRHD1, PTTG1IP, PTX3, PUM3, PUS7, PWP1, PWWP3A, QKI, QPRT, QSER1, RAB11FIP1, RAB13, RAB25, RAB34, RAB3C, RAB4A, RAB5C, RAB5IF, RAB7A, RAB8B, RABAC1, RABGAP1L, RAC3, RAD21, RAD23B, RAD50, RALA, RANBP1, RANBP2, RANGAP1, RAP2B, RARRES2, RARS1, RASSF8, RB1CC1, RBBP4, RBBP8, RBFOX2, RBM14, RBM15B, RBM4, RBM42, RBM5, RBM6, RBM7, RBM8A, RBMS1, RBMX, RBP1, RBPJ, RBPMS, RBPMS2, RCC2, RCN1, RCN2, RDH11, RDX, REEP5, RER1, RERE, REST, REXO2, REXO4, RFC3, RFX1, RFX4, RFXANK, RGS10, RHEB, RHOB, RHOC, RHOU, RIDA, RIF1, RIOK3, RMI2, RMP24, RNASEH1, RND2, RND3, RNF114, RNF115, RNF130, RNF145, RNF167, RNH1, ROCK1, RP9, RPA1, RPAP3, RPF1, RPF2, RPL22L1, RPL26L1, RPL27A, RPL31, RPL35, RPL36, RPL39L, RPL8, RPN1, RPN2, RPS17, RPS18, RPS19BP1, RPS20, RPS26, RPS27L, RPSA, RRAS2, RRBP1, RRM2, RRP1, RRP15, RRP1B, RRP36, RRP7A, RRP9, RRS1, RSF1, RSL1D1, RSRC1, RTCA, RTKN2, RTL8A, RTL8C, RTN3, RTN4, RTRAF, RUVBL1, RUVBL2, RYBP, S100A10, S100A11, S100A13, S100A4, SAAL1, SAC3D1, SAFB2, SALL4, SAMD1, SAMM50, SAP30BP, SARAF, SAT1, SAT2, SAV1, SBDS, SBNO1, SCG3, SCO1, SCP2, SDC2, SDF2L1, SDHB, SDHD, SEC11A, SEC11C, SEC13, SEC14L1, SEC62, SEC63, SELENOK, SELENOP, SELENOS, SELENOT, SELENOW, SEMA3E, SEMA6A, SEPHS1, SEPHS2, SEPTIN11, SEPTIN7, SEPTIN9, SERINC1, SERP1, SERPINE2, SERPINH1, SESN3, SET, SETD2, SETD5, SEZ6L2, SF1, SFRP1, SFRP2, SFT2D1, SH3BGRL, SH3BGRL3, SH3GLB1, SHC1, SHISA5, SHPRH, SHTN1, SINHCAF, SIX3, SKIL, SLBP, SLC16A1, SLC1A5, SLC25A1, SLC25A13, SLC25A24, SLC25A26, SLC25A37, SLC25A39, SLC25A4, SLC25A5, SLC27A5, SLC29A1, SLC2A1, SLC2A3, SLC2A4RG, SLC38A1, SLC38A2, SLC39A1, SLC39A10, SLC39A7, SLC3A2, SLC44A1, SLC44A2, SLC5A3, SLC75A1, SLC7A8, SLIRP, SLX9, SMAD2, SMAGP, SMC1A, SMDT1, SMG6, SMIM7, SMS, SNAP23, SND1, SNRNP27, SNRPD1, SNRPD2, SNRPG, SNRPN, SNX3, SNX5, SOCS2, SOX11, SOX2, SOX3, SOX4, SOX9, SP3, SPAG16, SPARC, SPATC1L, SPATS2L, SPC25, SPCS2, SPCS3, SPDL1, SPG21, SPIN1, SPINT1, SPINT2, SPRY1, SPRY2, SPTAN1, SPTBN1, SQLE, SQSTM1, SRGAP3, SRI, SRM, SRP68, SRP9, SRPRB, SRRM2, SRSF5, SS18L2, SSB, SSBP1, SSBP2, SSBP4, SSNA1, SSR1, SSR2, SSR3, SSR4, SSU72, ST13, STARD7, STAT3, STAU2, STIP1, STK24, STK26, STMN1, STMP1, STOM, STRBP, STT3B, STX16, SUCLG1, SUCO, SUDS3, SUGP2, SULF1, SUMO1, SUMO3, SUPT5H, SUPT6H, SURF1, SURF2, SURF4, SURF6, SVBP, SVIP, SYNC, SYNCRIP, SYNE2, SYPL1, SYT1, TACC3, TADA3, TAF11, TAF9, TAGLN, TAGLN2, TALDO1, TAOK1, TARS1, TAX1BP1, TAX1BP3, TBC1D1, TBCA, TBL1XR1, TBX3, TCAF1, TCEA1, TCEA2, TCEAL3, TCEAL8, TCEAL9, TCF12, TCF3, TCF4, TCF7L1, TCF7L2, TCOF1, TCP1, TDG, TEAD1, TECR, TERF1, TES, TET1, TEX10, TFAM, TFAP2A, TFAP2B, TFDP2, TFPI, TFRC, TGFBR1, TGIF1, TGIF2, TGOLN2, TGS1, THOC1, THOC3, THOC6, THOC7, THY1, THYN1, TIMCC, TIMELESS, TIMM10, TIMM13, TIMM22, TIMM44, TIMM50, TIMM8A, TIMP1, TJP1, TK1, TKT, TLE1, TLE4, TLE5, TLN1, TM2D2, TM7SF2, TM9SF2, TM9SF3, TMA16, TMA7, TMBIM6, TMCO1, TMED10, TMED2, TMED3, TMED4, TMED9, TMEFF1, TMEM106C, TMEM123, TMEM126B, TMEM134, TMEM141, TMEM147, TMEM165, TMEM167A, TMEM179B, TMEM183A, TMEM205, TMEM208, TMEM223, TMEM230, TMEM237, TMEM248, TMEM258, TMEM33, TMEM38B, TMEM41B, TMEM50A, TMEM54, TMEM59, TMEM9, TMOD3, TMSB10, TMSB15A, TMSB4X, TMX1, TMX2, TNFRSF12A, TNKS2, TNNT1, TNPO1, TNPO3, TNRC6A, TNRC6B, TOMM20, TOMM22, TOMM40, TOMM5, TOMM6, TOMM7, TOP2A, TOPBP1, TOPORS, TOX3, TOX4, TP53, TP53I3, TP53RK, TPBG, TPD52L2, TPI1, TPM1, TPM2, TPM3, TPM4, TPP2, TPR, TRAF4, TRAF7, TRAM1, TRAP1, TRAPPC1, TRAPPC2L, TRAPPC3, TRAPPC5, TRAPPC6A, TRIAP1, TRIM13, TRIM24, TRIM28, TRIM33, TRIM44, TRIM59, TRIM71, TRIOBP, TRIP6, TRIR, TRMT6, TSC22D1, TSEN34, TSFM, TSLIG2, TSLIG3A, TSPAN18, TSPAN3, TSPAN4, TSPAN5, TSPAN6, TSPYL4, TSR1, TSR2, TSSC4, TSTD1, TTC3, TTF1, TTF2, TTYH1, TUBA1A, TUBA1C, TUBB2A, TUBB2B, TUBB3, TUBB4B, TUBG1, TUFM, TUG1, TUSC2, TUSC3, TUT4, TWIST1, TXLNG, TXN, TXNDC12, TXNDC17, TXNL4A, TYMS, U2AF2, UBAP2, UBE2A, UBE2B, UBE2C, UBE2D1, UBE2D2, UBE2E1, UBE2E2, UBE2E3, UBE2G1, UBE2H, UBE2K, UBE2L6, UBE2M, UBE2N, UBE2S, UBE2Z, UBLCP1, UBR5, UBXN4, UBXN7, UCHL1, UCHL3, UCHL5, UCK2, UFC1, UFM1, UGP2, UNC119, UNG, UPF2, UPP1, UQCC2, UQCC3, UQCC5, UQCR11, UQCRFS1, UQCRH, UQCRQ, UROS, USB1, USF2, USO1, USP28, USP34, USP44, USP47, USP7, USP9X, UTP11, UTP18, UTP20, UTP6, UTRN, UXS1, VAMP8, VASP, VAT1, VCAN, VCF1, VCL, VDAC1, VDAC2, VGLL4, VIM, VKORC1, VKORC1L1, VMA21, VMP1, VPS25, VPS28, VPS35, VPS4B, VPS51, VRTN, WASF2, WASF3, WBP1, WDFY1, WDFY2, WDR1, WDR12, WDR18, WDR3, WDR43, WDR45B, WDR46, WDR54, WDR70, WDR74, WDR75, WDR77, WDR83OS, WEE1, WFDC2, WIPI2, WLS, WNK1, WNK3, WNT4, WSB1, WWC2, XBP1, XPOT, XTBD1, YAP1, YARS1, YARS2, YBX1, YBX3, YES1, YIF1A, YIF1B, YIPF3, YIPF6, YWHAB, YWHAH, ZBED11, ZBTB16, ZBTB44, ZC3H13, ZC3H15, ZC3H8, ZCCHC10, ZCCHC17, ZDHHC12, ZDHHC16, ZDHHC3, ZEB2, ZFAND6, ZFHX3, ZFHX4, ZFP36L1, ZFP36L2, ZFP42, ZFTRAF1, ZFYVE21, ZIC1, ZIC2, ZMPSTE24, ZMYND8, ZNF121, ZNF146, ZNF217, ZNF219, ZNF22, ZNF281, ZNF292, ZNF358, ZNF428, ZNF462, ZNF503, ZNF521, ZNF581, ZNF593, ZNF608, ZNF622, ZNF638, ZNF714, ZNF770, ZNF814, ZNHIT1, ZNHIT6, ZNRD2, ZNRF1, ZPR1, ZSCAN10, ZWILCH, ZYX

Column: media-7.xlsx-Annotation-MyList; media-7.xlsx-Annotation-Gene_Symbol
Genes (80): ATP8A1, BARX1, C22orf39, CBS, CCDC160, CDC45, CDON, CHCHD2, CHML, CLTCL1, CNTN2, CNTNAP3B, CRKL, DDAH2, DDX39B, DDX3Y, DNAJC1, DPYD, FEZF1, FOXD3, GJA1, GLT1D1, GOPC, GPR176, GRM2, GSTM1, INPP5F, L1TD1, LHX5, LMO3, LRIG1, LSM2, MCMBP, MDC1, MGST1, MOXD1, MRPL40, MSH5, NEUROD1, NEUROG1, NKAIN1, NME4, NRXN1, PCDHA10, PCDHA9, PDYN, PHF6, PLCB4, POLR3G, POMZP3, POU3F1, POU4F1, PPP1R1A, PYGL, RAB3C, RANBP1, RTL10, SIX3, SIX4, SLC6A15, SRRM4, SYCP2L, TBC1D3L, TFAP2B, TMEM132B, TMEM132C, TMEM47, TMEM74, TRIM61, VEGFD, WDR3, WDR76, WNT8B, XKR7, ZNF229, ZNF248, ZNF502, ZNF626, ZNF680, ZNF737

Column: media-8.xlsx-Annotation-MyList; media-8.xlsx-Annotation-Gene_Symbol
Genes (89): ABCD1, ANO1, ASIC2, CACNG4, CARD6, CCDC68, CD44, CHST1, CLEC11A, COLEC10, COLEC11, COMT, CRISPLD2, CRMP1, CYGB, DOK4, EMCN, ENTPD3, FBLN1, FIBIN, FZD8, G0S2, GABRA2, GATA5, GSE1, HLX, HOXA10, HOXA11, HOXA3, HOXA9, HOXB3, HOXB5, HOXB7, HOXB8, HOXB9, HOXC9, HOXD4, HOXD8, HTRA3, IRF1, ISLR, ITGB5, KCNH2, KLK6, LBH, LRFN5, LRRC61, LTBP3, MAPT, MMRN2, NHERF1, NKX2-5, NKX3-2, NPY1R, NPY5R, NR0B1, PDE11A, PIEZO2, PKNOX1, PLCB2, PLD3, PNPLA4, POTEF, PPP1R13B, PTGER2, PTP4A3, RABEP2, RAI2, RERG, RGS2, RRBP1, RSPO4, RUNX2, SERPINB6, SERPING1, SERPINH1, SLC35A2, SSTR1, STAT6, TCF21, TLE2, TMEM200A, TRIM38, TSHZ3, TSSC4, TYROBP, UNC5B, USP11, XKR8
